Paper: PMC12291878
Source: Rummagene, which extracts columns of genes from supplementary tables. Genes are given as human symbols even where the study used another organism, and not in the table's order.

Column: animals-15-02103.nxml-Table_1-Main_Role; animals-15-02103.nxml-Table_2-Gene
Genes (16): CD14 ESR1 GJA1 IGF1 IL10 IL1R2 IL6 LY96 MRO NOD1 NOS2 PTGER2 PTPRC TLR1 TNF TRPV6
